Paper: PMC4159722
Source: Rummagene, which extracts columns of genes from supplementary tables. Genes are given as human symbols even where the study used another organism, and not in the table's order.

Column: v1.xml-Table_2-Closest_Gene
Genes (6): GABBR2, GPR31, SPANXN1, CFAP44, CNGB3, PDLIM5
